Paper: PMC13547361
Gene lists read by software from the paper's tables and supplementary files (Rummagene). Names were converted to human gene symbols, whatever the organism studied; row order is not kept.

Column: 41467_2026_75503_MOESM3_ESM.xlsx-Filtered-TC-data-Gene_name
Genes (277): ACP1 ACTBL2 ACTN4 ADI1 AFAP1 AGFG1 AGR2 AK2 AKR1B1 ANAPC2 ANXA10 ANXA11 ANXA13 ANXA4 ANXA5 ANXA7 APRT ARF1 ARF3 ARF6 ARPC3 ARRDC1 ATOX1 ATP6V1G1 ATP8B1 BAIAP2 BAIAP2L1 BCAT1 BET1 BID BPNT1 C1orf116 CALM3 CALU CAPG CAPNS1 CAPZA1 CAPZB CASP6 CAV1 CD44 CD46 CD9 CDC34 CDC42 CDC42EP4 CDC50A CEACAM1 CGN CLDN1 CLDN4 CLIC2 CLIC4 CLINT1 CNN3 CNP COL17A1 COPZ1 CORO1B CORO7 CPNE3 CRIP2 CRK CRKL CSRP1 CSTB CXADR CYSTM1 DBN1 DBNL DCBLD2 ECHS1 EFNB1 EIF4B EIPR1 EMD ENSA EPCAM EPHB2 EPS8 EPS8L1 ERMP1 EZR F11R FHL2 FKBP1A FNBP1L GDI2 GFOD2 GGCT GGT1 GLOD4 GNA11 GNA14 GNAI2 GNAI3 GNAQ GNAS GNB1 GNB2 GSN H2BC12 HAVCR1 HINT1 HLA-A HNRNPA1 HPRT1 IDH1 IRF3 ISG15 IST1 ITGAV JPT2 KRAS LAMP1 LASP1 LGALS1 LGALS3 LGALS9 LIMA1 LIN7C LMO7 LRRFIP2 LSS LTA4H MAPK1 MAPK1IP1L MAPRE1 MARCKSL1 METTL26 MISP MSN MT2A MTPN MUC1 MYCBP MYL12B MYL6 MYO1B NAPG NCK1 NECTIN2 NHERF1 NQO1 NRAS NUDT3 NUDT9 OSTF1 P4HB PACSIN2 PAFAH1B1 PALM PALM2AKAP2 PALS1 PARD3 PATJ PCLO PCMT1 PDCD6 PDLIM1 PDLIM7 PEF1 PFDN5 PFN1 PGLS PGM1 PHPT1 PI4K2A PI4KA PIP5K1A PKN2 PLEKHG3 PLIN3 PLS1 PLSCR1 PMM2 PNP PODXL PPP1CA PPP1R18 PPP1R9A PRDX2 PRDX5 PRKAR1A PRKCI PRPS1 PSMD10 PSMD9 PSME1 PSME2 PSME3 PTPA PTPN13 PTPN14 RAB10 RAB11B RAB11FIP1 RAB11FIP5 RAB14 RAB1A RAB1B RAB23 RAB25 RAB35 RAB3D RAB5B RAB5C RAB6A RAB7A RAC1 RACK1 RALA RALB RAP1A RAP2C RDX RHOA RHOC RHOG RIPOR1 RP2 RPIA RPL19 RPS12 RPS17 RPSA RRAS RRAS2 RRM2 S100A14 S100A6 SCRN3 SDCBP SEC61B SELENBP1 SERPINB8 SKP1 SLC25A1 SLC25A6 SLC4A2 SLC5A3 SMIM1 SNAP23 SNAP29 SNX3 SORBS2 SRC SRI STK24 STX12 STX7 SVIL TAGLN2 TBC1D10A TBCA TBCB TJP1 TJP3 TMC5 TMOD3 TPM1 TPT1 TXN UBE2H UCHL3 USH1C USP6NL VASP VPS29 WASL WBP2 WDR1 WIPF2 YES1 YWHAQ ZNRF2 ZYX
